Source: Rummagene, which extracts columns of genes from supplementary tables. Genes are given as human symbols even where the study used another organism, and not in the table's order.

Genes (9): CD8A, CD163, CD68, CD274, GZMB, CD4, NCAM1, CD69, FOXP3
Column: 41598_2024_75882_MOESM1_ESM.docx-0-Unnamed_0; 41598_2024_75882_MOESM1_ESM.docx-1-Unnamed_0

Paper: PMC11494001
